Source: Rummagene, which extracts columns of genes from supplementary tables. Genes are given as human symbols even where the study used another organism, and not in the table's order.

Genes (9): CLPTM1L GPN1 ZNF512 HLA-DQB1 LAMC3 TERT SPATA31H1 AIF1 HLA-DQA1
Column: ijms-24-02789.nxml--Gene
Caption: previous GWAS and OR = 1.16, p = 6.40 × 10−5 in our population (**Table 4**)  Borderline significant SNPs (5 × 10−8 < p < 1 × 10−7) in Europeans and their associations with oral cancer in TaiwanesepC2orf16ZNF512GPN1TERTMIR4457CLPTM1LCDKN2B-AS1LAMC3LOC105376298LOC105370811AIF1HLA-DQA1HLA-DQB1

Paper: PMC9917812
